Paper: PMC12194993
Source: Rummagene, which extracts columns of genes from supplementary tables. Genes are given as human symbols even where the study used another organism, and not in the table's order.

Column: medicina-61-01017.nxml-Table_2-Gene
Genes (14): ABCC8, CACNA1D, IKBKB, INSR, IRS2, KCNJ11, MAFA, MAPK1, MAPK8, PIK3R3, PRKCD, PRKCZ, SOCS1, TNF
